Gene lists read by software from the paper's tables and supplementary files (Rummagene). Names were converted to human gene symbols, whatever the organism studied; row order is not kept.

Genes (16): IFNG, IL6, TGFB1, TNF, IL10, IL2, NOD2, IL17A, JAK3, IL1B, IL2RB, MIF, TLR4, TOLLIP, IL2RA, IL13
Column: pathogens-14-00188.nxml-Table_1-Gene

Paper: PMC11858318
